Gene lists read by software from the paper's tables and supplementary files (Rummagene). Names were converted to human gene symbols, whatever the organism studied; row order is not kept.

Genes (22): BST2, CCR2, CD163, CD19, CD27, CD274, CD38, CD4, CD44, CD69, CD80, CD86, CD8A, EPCAM, FCGR1A, IL7R, ITGAE, MRC1, MSR1, PTPRC, SELL, SIGLEC1
Column: Table_1.xlsx-Supplementary_Table_1-Unnamed_2
Caption: The purified antibodies used for mass cytometric analysis are summarized in **Supplementary Table S1**  Click here for additional data file

Paper: PMC9559565
